Gene lists read by software from the paper's tables and supplementary files (Rummagene). Names were converted to human gene symbols, whatever the organism studied; row order is not kept.

Genes (220): ABCE1 MRPS33 TMEM223 POP5 ITGAE MRPL16 PCLAF PPM1B MRPL27 UEVLD UBE2H NDC1 SRGAP2 COMMD8 DNAI4 WIPI1 C1orf54 FUNDC2 DYM CEP170 NBN WSB2 SIX1 MAK16 MIOS TSNAX MTPN CMC2 TYMS ASRGL1 TNS3 DHX15 MLKL IL32 PIGF CHTF8 RTL6 NAB2 TMX4 C9orf85 FKBP14 ASB13 LMNA DUSP10 RABGAP1L RMI2 ADAMTSL1 SYNPO SEMA4B RBSN ORMDL3 EMC6 GOLM2 TFRC CASTOR1 PSMD5 TMEM185B USP1 SMC4 MTDH SPDL1 MRPL46 ALPK2 COG8 RNF144B CDC42EP4 PNPLA2 LCMT2 SLC25A5 GTF3A AMPD2 RPL7 PMP22 PTTG2 CTDSP2 PTP4A1 ZDHHC24 GPC6 PCOLCE2 GULP1 IPO5 PRELID1 TGOLN2 FBXL3 LRRFIP2 BRAP ERGIC3 FAM216A TRA2B RHOB RABEPK TGFB2 KCNMA1 ADD3 WDR12 NOP56 PRKAB2 COPG1 IL4I1 UHRF1 ROMO1 NUCLEOLIN ARRDC1 VDAC3 PTTG1 OBI1 G3BP1 MMGT1 TRIAP1 NDUFS2 RPL22L1 HS6ST2 PPME1 C1QBP IFFO2 FN1 PAX8 SRSF11 MPC2 SDHAF3 NCAPD2 EEF1E1 CDKN1B PAQR5 KDM5B DHRS4 NFU1 RHOQ TOMM5 RCAN1 DIXDC1 SNAI1 PGM1 ZFHX4 MRPS28 RAPGEF3 RASSF4 SINHCAF PRDX4 HMGN2 NABP1 FARS2 LDHB HAT1 THSD1 KRABD5 NRCAM NT5E ZFAND5 DYNLL1 UBD UTP18 MCMBP IMPA2 HMGB2 MRPL24 ATF3 CPE EXOSC3 QSER1 MLH1 PAICS MBNL2 PPP1R15A APP SOCS5 RNMT MRPL51 HSD17B12 MYH9 TRIM13 ACTR1B DDX10 SETD6 CLSTN2 CHFR HSBP1L1 RPA3 PCNA RCN1 ATP6V0A4 TMED4 RGS5 NRP1 INPP5F COX20 CCDC34 COLGALT1 DSE CYCS NRAS GCSH E4F1 RABAC1 FCHO1 NEDD4L FA2H NOL11 VPS41 CCNC PRR4 CLIC4 PIM1 HSPB8 GPHN MORN4 SPA17 CKB BMP1 FEZ2 SMIM3 PRKD3 IL23A USP13 NR2F2 ITPKA ARL8A HOGA1 TYRO3 PSG8
Column: mmc3.docx-0-Gene_Symbol
Caption: WT/NT-day 16 PTECs, and 148 genes between WT/NT-day 6 and SETD2 KD-day 25 PTECs (**Supplementary Table 2**)  Supplementary Table 2.Genes that Significantly Changed in the One-Way ANOVA Test of Three Groups of Samples: SETD2-WT PTECs at Day 6, SETD2-WT PTECs at Day 16, and SETD2-KD PTECs at Day 25

Genes (6): TP53 E2F1 HPRT1 CDKN1A CDKN2A SETD2
Column: mmc2.docx-0-Name
Caption: lentivector (Systems Biosciences, Mountain View, CA) using standard procedures (see shRNA construct sequences in **Supplementary Table 1**)  Supplementary Table 1.Overview of All Oligo- and Primer Sequences

Paper: PMC4916950
